Gene lists read by software from the paper's tables and supplementary files (Rummagene). Names were converted to human gene symbols, whatever the organism studied; row order is not kept.

Genes (81): ADAM19 ADGRG5 ADGRV1 AHR APOBEC3H APOE ARL11 ASB16 ATG9B BNIP3 BPIFA3 CHDH CITED2 CLIC5 CSNK1D CTNND1 DENND4A DISP2 DNASE1 EXO5 FAM111A FER1L5 FGD5 FILIP1 GAK GALNS GGPS1 HAUS3 HAVCR2 KRABD3 KRTAP11-1 KRTAP5-2 LRP2 LY6G5B MCF2L MRGPRX2 MST1 MYO5A MYOF NBEAL1 NOX5 NPFFR2 NTMT2 NUAK1 OLFM4 P2RY2 PARVB PDGFRA PLEC PLPP7 PNPLA3 PPRC1 PSG7 PTGR1 QRFPR RASSF6 RIOX2 RTN1 RWDD3 SAMM50 SBSN SEMA3D SHISA5 SPEN STAB2 STIM1 SYNE1 SYNM TAF2 TATDN2 TBX4 TENM2 TINAG TTLL10 TTLL2 UGT1A9 ZFHX2 ZNF217 ZNF491 ZNF516 ZNF563
Column: main.nxml--Discovery_in_PMBB; mmc3.xlsx-Table_S2A_-_Single_variant_disc-Gene
Caption: 4.2 × 10−7 or suggestive (p < 9.9 × 10−5) associations with hepatic fat (**Tables 2**)  Significant results from single-variant discovery analyses in the PMBB and replication in UKB, related to Figure 3GenePNPLA3SAMM50TM6SF2∗PARVBNCAN∗LY6G5BKRTAP11-1PNPLA3∗∗DNASE1OLFM4PLECSHISA5SAMM50∗∗RIOX2TATDN2CITED2HAVCR2ZFHX2TINAGRASSF6SPENNUAK1ZNF217PTGR1ADGRV1TBX4PRRC2A†ZNF563ADGRG5DENND4ASTAB2DISP2BNIP3GGPS1FGD5MYOFSBSNPLPP7MCF2LGPANK1††GAKPRRC2A††ATG9BZNF491TENM2FILIP1ARL11KRBA1RWDD3BPIFA3TNXB†FER1L5CSNK1DSYNMASB16CLIC5LRP2STIM1APOBEC3HNOX5MST1QRFPRGALNSEXO5AHRTAF2NBEAL1ZNF516KRTAP5-2METTL11BPPRC1PSG7P2RY2FAM111ATTLL10NPFFR2APOEHAUS3CHDHUGT1A9CTNND1SEMA3DMYO5ARTN1MRGPRX2PDGFRASYNE1TTLL2ADAM19Replication in UKB

Genes (19): ADGRV1 DENND4A DISP2 GALNS MYO5A NTMT2 OLFM4 P2RY2 PARVB PNPLA3 PTGR1 QRFPR RWDD3 SAMM50 SEMA3D STAB2 SYNE1 TAF2 TATDN2
Column: mmc4.xlsx-Table_S3A_-_SV-GB_PMBB-Single_Variant_Discovery; mmc4.xlsx-Table_S3A_-_SV-GB_PMBB-Gene_Burden_Validation
Caption: loss-of-function (pLOF) variants into gene burdens for targeted associations with hepatic fat in PMBB (**Table S3**)  Table S3. Single variant-gene burden concordance in PMBB and UKB, related to Figure 3 and Table 2(A) Single variant-gene burden concordance in PMBB, related to Figure 3 and Table 2. List of all gene burdens aggregating rare (MAF ≤ 0.1%) pLOF variants or the rare pLOF + pDM (REVEL ≥ 0.5) variants per gene nominally associated with hepatic fat in PMBB for genes nominated by the single-variant discovery. To the right of the vertical line, each significant gene burden’s results are presented as beta, SE, and p value from linear regression analyses for the corresponding analysis method, as well as the number of individuals who carry at least one copy of the alternate allele who also have hepatic fat quantitated. To the left of the vertical line are the corresponding significant single variants from the PMBB single-variant discovery analyses that nominated the gene. Each single variant is annotated with its gene name, chromosomal position according to GRCh38, reference and alternate alleles, variant effect, amino acid change where appropriate, rs ID if available, and results from the single-variant discovery analyses. (B) Single variant-gene burden concordance in UKB, related to Figure 3 and Table 2. List of all gene burdens aggregating rare (MAF ≤ 0.1%) pLOF variants or the rare pLOF + pDM (REVEL ≥ 0.5) variants per gene nominally associated with hepatic fat in UKB for genes nominated by the single-variant discovery in PMBB. To the right of the vertical line, each significant gene burden’s results are presented as beta, SE, and p value from linear regression analyses for the corresponding analysis method, as well as the number of individuals who carry at least one copy of the alternate allele who also have hepatic fat quantitated. To the left of the vertical line are the corresponding significant single variants from the PMBB single-variant discovery analyses that nominated the gene. Each single variant is annotated with its gene name, chromosomal position according to GRCh38, reference and alternate alleles, variant effect, amino acid change where appropriate, rs ID if available, and results from the single-variant discovery analyses

Genes (6): ADAM19 ADGRG5 EXO5 GGPS1 NOX5 SEMA3D
Column: mmc4.xlsx-Table_S3B_-_SV-GB_UKB-PMBB_Single_Variant_Discovery; mmc4.xlsx-Table_S3B_-_SV-GB_UKB-UKB_Gene_Burden_Validation

Genes (25): ADAMTS14 BCHE CCDC63 CLCA2 DOCK8 EPB41L4A GOLGA6C IQUB KLHL8 LIPC LMF2 LTV1 MCM9 MPZL2 NLRP2 NLRX1 NUCB2 OPRM1 PCDHB10 PIAS2 PXMP2 TMEM144 TMEM8B URAD ZBED8L
Column: mmc5.xlsx-Table_S4_-_Gene_burden_disc-Gene
Caption: (p < 9.9 × 10−4) associations with hepatic fat (Figures 3B, S2B, and S4; **Table S4**)  Table S4. Significant results from gene burden discovery analyses in PMBB, related to Figure 3List of significant (p < 9.9 × 10−4) gene burden associations with hepatic fat from the gene burden discovery analyses in PMBB. Rare (MAF ≤ 0.1%) pLOF variants were aggregated per gene for association with hepatic fat. Each gene burden is annotated with its gene name, and each significant analysis method is listed followed by the corresponding beta, SE, and p value from linear regression analyses, as well as the number of individuals who carry a rare pLOF variant in the gene who also have hepatic fat quantitated. Associations were also repeated with adjustment for BMI and type 2 diabetes as covariates, with resulting statistics listed as Beta_adj, SE_adj, and P_adj

Genes (7): APOE GCKR MTARC1 PARVB PNPLA3 SAMM50 TM6SF2
Column: mmc3.xlsx-Table_S2B_-_Positive_control_SV-Gene
Caption: coding variants of sufficient frequency (minor allele frequency [MAF] >0.1% in gnomAD) (Figures 3A, **S2**)  Table S2. Significant results from single variant discovery analyses in PMBB with replication in UKB, related to Figure 3 and Table 2(A) Significant results from single-variant discovery analyses in PMBB, related to Figure 3 and Table 2. List of significant (p < 9.9 × 10−5) single-variant associations with hepatic fat from the single-variant discovery analyses in PMBB. Each single variant is annotated with its gene name, chromosomal position according to GRCh38, reference and alternate alleles, variant effect, amino acid change where appropriate, and rs ID if available. Each significant analysis method is listed followed by the corresponding beta, SE, and p value from linear regression analyses, as well as the number of individuals who carry at least one copy of the alternate allele who also have hepatic fat quantitated. Associations were also repeated with adjustment for BMI and type 2 diabetes as covariates, with resulting statistics listed as Beta_adj, SE_adj, and P_adj. Pairs of variants marked with ∗, ∗∗, †, or †† in the “Gene” column are in linkage disequilibrium with R2 > 0.7 according to 1000 Genomes. (B) Positive control single-variant associations in PMBB, related to Figure 3 and Table 2. List of all nominally significant associations with hepatic fat in PMBB for single variants that have been previously associated with hepatic fat or NAFLD. Each single variant is annotated with its gene name, chromosomal position according to GRCh38, reference and alternate alleles, variant effect, amino acid change where appropriate, and rs ID if available. Each significant analysis method is listed followed by the corresponding beta, SE, and p value from linear regression analyses, as well as the number of individuals who carry at least one copy of the alternate allele who also have hepatic fat quantitated. Pairs of variants marked with ∗ or ∗∗ in the “Gene” column are in linkage disequilibrium with R2 > 0.7 according to 1000 Genomes. (C) Single-variant replication studies in UKB, related to Figure 3 and Table 2. List of significant replicated associations with hepatic fat in UKB for significant single variants from the single-variant discovery analyses in PMBB. Each single variant is annotated with its gene name, chromosomal position according to GRCh38, reference and alternate alleles, variant effect, amino acid change where appropriate, and rs ID if available. Each significant analysis method is listed followed by the corresponding beta, SE, and p value from linear regression analyses, as well as the number of individuals who carry at least one copy of the alternate allele who also have hepatic fat quantitated. Pairs of variants marked with ∗ or ∗∗ in the “Gene” column are in linkage disequilibrium with R2 > 0.7 according to 1000 Genomes

Genes (6): APOE CITED2 FGD5 PARVB PNPLA3 SAMM50
Column: mmc3.xlsx-Table_S2C-_UKB_SV_replication-Gene

Paper: PMC9798024
